Paper: PMC10722730
Gene lists read by software from the paper's tables and supplementary files (Rummagene). Names were converted to human gene symbols, whatever the organism studied; row order is not kept.

Column: 13048_2023_Article_1317.nxml--Gene_name
Caption: The mRNA expression levels of the main enzymes involved in the epigenetic modification (DNMT**1**)  List of specific primers used in real-time polymerase chain reaction assayDNMT1DNMT3ADNMT3BHDAC1HDAC2ESRαESRββ-actin
Genes (5): DNMT3A, DNMT1, HDAC2, DNMT3B, HDAC1
